Paper: PMC9887402
Source: Rummagene, which extracts columns of genes from supplementary tables. Genes are given as human symbols even where the study used another organism, and not in the table's order.

Column: ard-2022-222653supp002.xlsx-Table_S3-Unnamed_6
Genes (229): TMEM170B, PREX1, CYP2J2, PPIL3, RPS24, TWF1, NLRP3, ALDH2, LPCAT2, GIMAP2, NPM1, TMEM176B, RGS1, TMEM8B, IFI44L, RNF217, RPL24, LILRB3, ZFAND6, EXOSC9, NDC80, TGM2, NME1-NME2, KCNK5, MYL12B, PRIM1, RPL26, COPS2, LIPA, RPL35, ZNF311, UGP2, ITGB5, NR4A1, ARRDC3, CRMP1, FGFR1OP2, IGSF6, C19orf38, CXCL13, ST20-MTHFS, GLRX3, RPL26L1, CCL2, SIK1, NDUFB2, PCDHGA11, AOC2, EMP1, ZFP57, MYCBP, THOC7, NME2, ZMYND10, UBE2T, CLMP, EMC2, SLC25A20, ARL6IP5, LSM1, TEX14, PACSIN1, MED31, RAN, FFAR2, TMEM176A, WNT4, ASS1, BCL2A1, UBA3, FCER1A, IFT20, OTOF, PCDHGA6, MACF1, ASAH1, ATP6V1G1, ABCG1, PLA2G4A, ERGIC2, SLC2A5, CASP5, TSPOAP1, LYPLAL1, MRPS33, PTGFR, ADGRD1, DTX1, DYRK4, TRMT10C, SNRPD2, TCF7L2, GATA3, TPT1, VPS50, TCN1, NME1, H2AC16, PRDX4, EXOC6, SYTL4, COMMD10, H2AC7, SLC2A14, SFTPB, TZMP1, APOBEC4, RMDN2, DDX60L, VASH1, COQ5, GPN1, ADAP2, PYURF, KLHL25, ASNSD1, ST8SIA1, TLR7, FAM13A, EPSTI1, RASSF8, FERRY3, ZNF703, TXN, MYL12A, LRR1, TMEM201, GMFG, CDH4, ZNF32, HDC, PLEK2, PIGY, CCL8, OSCAR, TTC33, RIMS3, ZNF154, SUMO1, SAT1, PHF6, RPL34, WASHC3, FPR3, RBFOX3, KSR2, HYCC1, SOCS2, TMEM163, TCN2, PMAIP1, HCRTR1, TLR8, CORO1C, ACTL6A, TNFAIP2, ANXA1, CMC2, C3AR1, SEMA5A, TOMM7, DUSP1, NAT1, NUP37, TNRC6C, SCN3A, RECQL, PSMC6, MDH1, TIMD4, IFIT1B, COX6A1, DMXL2, C14orf132, CAPZA2, CIRSR, TMSB4X, FASTKD1, LSM7, GNAO1, PARP9, GSKIP, MRPS23, RAD51AP1, CEP70, PLAAT1, EGR3, DNAJB4, IFI44, NDUFA13, PEAR1, LILRB2, IFIH1, MITF, NXT2, NMUR1, IFI16, TBC1D23, SPACA9, SLC35G5, ALOX12, SDC3, HSP90AA1, DYSF, BZW1, UBE2N, MS4A6A, APOO, COX5B, TRIAP1, GPR37L1, BLZF1, MB21D2, DLGAP5, HDX, RNF222, PPP1R13L, PLB1, TEX9, PPP2R3C, HLA-DOB, UBE2E1, ECHDC1, NCF2, MPO, COX7A2, EGF, OXR1, H4C5
